Paper: PMC8334369 (part 2 of 5)
Gene lists read by software from the paper's tables and supplementary files (Rummagene). Names were converted to human gene symbols, whatever the organism studied; row order is not kept.

Column: Table_1.xlsx-S11_Dynamic_miRNA_target_genes-Unnamed_7
Caption: with DESeq2 (ver. 1.22.2) package for R with default settings (Love et al., 2014; **Supplementary Table 1**)  Click here for additional data file
Genes (882): GPD1L, MEIS1, MAGI2, CTBP2, CHRM1, PKM, TYMS, RGS17, GBP2, RAB27B, PIK3C2A, SMARCA2, PIK3R1, IL4, GOLM1, HOXA10, SPRED2, ITPR1, GLI3, CCN2, ELAVL1, MMP14, DKK3, LAMC1, PPARG, LMO2, GRB2, RCOR1, PRRX1, DDAH1, PTPN9, FZD7, MEPE, MSC, SIAH1, SRR, CDC14A, TEAD4, ALCAM, CKB, BAP1, HOXA9, BAMBI, MEOX2, MTDH, THBS1, KSR1, NAA10, SLC40A1, ADCY6, NPNT, RHOBTB1, SCARB1, SIRT4, SMAD4, THSD7A, GSK3B, KDM1A, TAL1, DKK2, COL3A1, KL, GCM1, NF1, ISCU, ARL4C, PIK3CD, BCL2L11, CSF1, MAP4K3, CUL2, PDGFRB, HOXC8, MMP16, CLOCK, ATG4C, VIM, SRC, HIPK1, S1PR1, HOXB3, EPSTI1, DNAJA4, MBNL2, RHOC, HIVEP1, TBPL1, IGF2BP1, HNRNPK, DDX5, PLOD2, TNFSF11, MYOCD, MAPK8, UVRAG, PTBP3, NTN4, CDC42, SFRP2, NEO1, TIAM1, NLRP3, CDKN1C, BBC3, IL25, IRF2, ZWINT, NUP93, DRD1, KMT5A, LIN7A, GOLT1A, SDHD, MAP3K2, SP3, CYB5A, SLC26A3, PHLPP1, BDNF, BCL2L10, AGO1, POLR3G, DLC1, CASP8AP2, TP53I11, YAP1, HMGB1, TGFB1, CYP19A1, ARNT, FLOT1, GLI2, CRIM1, LARP1, GJA1, AGTR1, BTK, EMSY, BIRC6, TDG, SREBF2, XRCC3, MSH3, AMFR, UQCRFS1, PDK4, MMP2, CCL3, IDH2, PDCD4, ERBB4, PBRM1, CPEB4, SOX9, RGMA, KREMEN1, SH3GL2, ZNF513, LIMK1, CD151, NAMPT, BARD1, RAB27A, FZD6, NFIA, NRP2, LDLR, PIAS3, SLC16A1, CYLD, AXIN2, RAP1A, DOCK1, RHOA, HOXB8, VAV2, GAB1, KAT2B, IGFBP3, PARD3, PHB1, IKBKG, MTHFD1, TET2, HSD17B1, PTBP2, MYH2, PIK3CG, KLF13, HLA-G, CARM1, NFAT5, SNAI2, SPRY3, AANAT, QKI, FOXP1, CREB1, DICER1, IL6, AGO2, PODXL, HOXB7, CXCR4, POU2F2, LCOR, LIN28A, NCAM1, TM4SF1, BAX, GADD45A, PLAG1, RSU1, TGFA, FXN, BCAR1, BAG4, ELOVL1, RAD51, ILK, CHEK1, RET, MDM2, CCNG1, ROCK1, CDH2, NOTCH3, STAM2, SDC1, XPA, CYP2C8, SH3GL1, PTBP1, ANG, JAG2, E2F1, SGPP2, LOXL2, MAP3K8, USP4, EZH2, TFAP2A, HIPK3, SP1, ATF1, BIRC5, ETS1, IL32, CNR1, FUT4, MAPK9, STAT3, CPEB1, MYCN, LAMB3, CUL5, MCM2, MPRIP, APOE, CD34, TGIF2, TGFBR1, VOPP1, TOX, PIK3R3, CDC27, BAG1, MCM3, PTPN1, STAG2, SET, GDAP1, PLAU, SDC4, CADM1, HES1, CYP4Z1, TRAF3, REV3L, SLC7A5, LGR4, ST3GAL6, ATP7A, PLD2, CCNJ, BRD4, ABCE1, HECW2, CPEB2, KIT, SELENON, FGF2, RPS23, OTUB1, FOXJ3, BCL6, RARG, SLC6A6, NTM, CCND3, CFTR, FOXN3, ATXN1, PTPRM, SRSF2, CREG1, COL4A1, NOD2, KCNJ10, ABCG2, ATF6, AKT3, NOTCH1, SNIP1, APOA5, STK11, SNAI1, GLI1, ELF2, ERBB2, PAX6, YES1, NTRK3, NECTIN1, DUSP4, PDIA3, ESR1, PTPA, IL24, TUSC2, IL6R, RAB34, ENG, RUNX1, ING5, YBX1, SOX7, LSP1, ACVR1, YY1, DMD, MXI1, CDX2, HSPA5, NOTCH2, STAT5B, MAP3K4, TERT, C1QTNF9, ZHX1, FGFR3, IGF2BP3, STRADB, EP300, MALT1, SLC27A1, PPP2CB, CASP3, HOXA7, PRKAA1, FGF20, REG4, CCNE1, WEE1, MGMT, FOXP3, BMI1, SKP2, CCND1, FRAT1, ATG14, RECK, SMO, RAD23B, FHIP2B, RB1, SLC2A4, FZD4, HSP90B1, BECN1, HAX1, CHUK, LRP1, ERRFI1, IGF1, IFNB1, ITGB8, CCR7, SYCP1, RDX, TAB2, EGLN2, TMED7, TMEM54, DKK1, E2F3, TAB3, EPHB4, MAPK1, KCMF1, FOXO3, HYOU1, WNT1, HDAC4, ROBO1, SMAD2, CENPF, LEF1, EDN1, ADAM17, XBP1, ARID1A, KRT5, AP3B1, SERPINH1, VPS51, TUT4, ACVR1C, CDH1, TNIP2, SOX2, MET, MNT, JAZF1, NRAS, UHRF1, MEF2D, NFIL3, VEGFA, SRF, IARS1, SLC1A1, DRAM1, CDK1, FUT8, SMAD1, PRKCE, ESRRG, OPRM1, PLD1, LDHB, TRAPPC2B, ID2, SMARCD3, HMGB3, CCND2, TFF1, CAV1, NFIX, RHOB, MAP3K11, CAMKK2, TCEAL1, EFNA1, GALNT4, E2F2, GALNT7, BTRC, EGR1, CDC6, NPTX1, PUM1, RAP2A, MTOR, PUM2, TOB1, PHLPP2, FBN1, BCL3, BCL9, PRKCD, SERPINB5, PDE4D, SELE, CXCL12, PLK1, MED1, PPP2R5E, IGFBP1, ACSL1, CASP8, NOS3, BTG2, RAC1, RCBTB1, CXCL2, SOX4, ACSL4, MAFB, MRPS27, HTR1B, CDK2, CHGA, CTNND1, FGF1, BRCA1, TRIM31, GRB10, EPB41L3, ARHGAP5, CPEB3, AMACR, FOXC1, HIF3A, UNG, SPP1, PPARGC1A, STK4, LMNA, STC2, LAMC2, ATG5, IRS1, COL10A1, HEY1, HOXC13, OTUD7B, ARID4B, MAP4K4, FGG, ANXA1, TAF9B, TIMP1, KIF2A, MTSS1, ALDH5A1, SMAD3, MECP2, MAPK4, CD274, PTP4A1, PROS1, REV1, GAS1, MEF2C, TNFAIP8, PCDH8, CDK6, SKI, ACVR1B, MCL1, MYB, CLTC, TTK, SUFU, DRD2, SLC45A3, HOXD8, MAT1A, TACC3, PTK2, ABCB1, NCOA3, SEMA3A, S100PBP, PPARA, ANGPTL4, CTNNB1, PTTG1, MBD2, MITF, GAP43, ALK, NFYB, SETD2, INO80, CDC25B, MYLIP, CCNG2, MAPK3, DYRK1B, MAP2K1, STAT5A, ABCB9, PRDX3, NLK, RB1CC1, DIMT1, SREBF1, SFRP1, ERN1, GNA13, DNMT3B, CTSC, ITGB1, PTGS2, SATB2, FBXW7, AURKA, STAT1, MAPK14, SERBP1, MAP3K5, TFRC, BMPR2, CUL4A, MTA3, WNT2, AKT2, KLF15, PTPN2, PARP1, TP53BP1, TLR3, PHF10, FLT1, ICAM1, LATS2, GPR78, KLF17, MMP13, NRN1, TSC22D3, NODAL, STK40, PKNOX1, SALL4, ONECUT2, PAK4, CDK19, PRAP1, EZR, RPS6KA3, MAMDC2, PSMD9, E2F6, RPS6KA5, LIF, EHD2, SPRY1, TSC1, BMP7, MCC, SOCS5, WNT10B, DDR1, TRIM8, CPT1A, IFNG, SPARC, BAG5, CREB5, WNT10A, ACTN1, SP7, JAK1, FSCN1, BLVRB, ARPC5, RPS6KB1, HIF1A, RXRA, SERPINB9, CCNB1, PRDX2, SEPTIN7, COL5A2, TOB2, ZEB2, ACAT1, DLX5, IL11, FZD3, NFKB1, CCN1, EGFR, STAU1, ADAM10, MZF1, AKT1, RASA1, TRPC6, TFPI, FGB, BCL2L1, TLR7, RUNX2, RAD17, ATG7, ARTN, WNK1, GDNF, PGR, CBX7, TGFB2, ITGA5, MYC, CCL2, AZIN1, CTTN, CDK8, BMAL1, AKAP12, PBXIP1, CDK4, SH3BGRL, PRDM1, CAPRIN1, TLR2, SLC1A2, HIF1AN, INPP5A, LDHA, KPNB1, CCNL1, TWIST1, NEDD9, SRSF1, AIFM3, HOXA1, CCKBR, CAV2, ABCA1, DACT3, SMAD5, CASR, SPRED1, PTPN13, PFN1, REST, TNFAIP3, CHL1, HMOX1, WASF3, IGF1R, HNRNPA2B1, IL1B, SULT1E1, SNX19, HOXA5, PRPS1, PITX1, NR1I2, NKRF, SIGMAR1, SRSF11, MMP7, CHMP2B, SOST, OSCP1, CSNK2A1, DUSP5, PRTG, INPPL1, ECT2, LOX, JAG1, SMAD7, MRE11, NFKBIA, RND1, BACH1, ST8SIA4, COXFA4, BCL2, PIM1, SNCG, LRRC4, ULBP2, FOXA2, KDR, HNRNPA3, CDKN1B, HSF2, SPRY4, ANGPT2, PRMT5, HMGA2, MAP2K7, CKS2, COL4A2, SYNCRIP, NOX4, MLH1, NOB1, ITGA3, TGFBR2, ATM, ZC3H12A, WT1, DNMT1, VMP1, ARHGAP12, EFNB2, HMGA1, HGF, MCAM, RAB21, LRP6, ZFAND4, PDGFRA, IKBKB, GOLPH3, MYL9, ZEB1, SIRT1, MTUS1, TP73, TP53, FGFRL1, FOXF2, PDPN, ADAR, CHEK2, P4HB, CD9, PPP2R2A, DAPK1, FOXO1, EI24, NUMB, CDKN1A, CHD1, MAP3K9, FGA, TCEAL7, NR2E1, ID4, NANOG, RICTOR, GEMIN4, ATF3, RAD52, ZDHHC9, BNIP3, STARD13, TBXA2R, SOCS6, CCNE2, SOCS1, LIN28B, PAK2, TRIB3, EFNA3, BACE1, CD44, KRAS, PBX3, XRN2, S100A9, ZNRD2, EBP, GRN, ABCC1, RASGRF1, AR, CDK7, SERPINE1, KLF4, PTEN, NRP1, TGFBI, MXD1, UGT2B17, TBC1D9, RPS6KB2, NDRG1, NR3C1, E2F5, FOXM1, JUNB, TIMP2, SMR3B, ARRDC3, PTP4A3, LASP1, NOS2, FGF9, NES, HK2, STMN1, ERBB3, TFAM, PCLAF, XRCC5, TP53INP1, FCGR2B, NLN, RUNX3, MDM4, ZFPM1, LRRK2

Column: Table_1.xlsx-S15_Stable_miRNAs_target_genes-Table_S15_Target_genes_for_stably_expressed_microRNAs_between_the_1st_and_2nd_trimester_as_well_as_between_2nd_trimester_and_term_pregnancy
Caption: with DESeq2 (ver. 1.22.2) package for R with default settings (Love et al., 2014; **Supplementary Table 1**)  Click here for additional data file
Genes (900): FSCN1, CARHSP1, MAP2K1, CHL1, WNT4, PDCD4, RASAL2, TMEM9B, JCHAIN, HRH1, CD40, IRS1, RBPJ, ABCC1, CCNG1, PARP8, MKI67, GP1BA, NFKB1, LRRC59, IMPDH1, MSI2, FAM91A1, AQP3, HAND2, RFFL, HCN2, PBX3, PRKACB, RPS6KB1, MYBL1, RAPGEF2, MXI1, COL16A1, DUSP5, RUNX1, TRIM29, RAB18, POLE3, CCN2, ZNF611, SIX1, CD68, DDIT4, KDM3A, JAK2, TWIST1, TAF5L, SGPL1, AGO2, BACH1, LCORL, VIM, ATF6, HERC4, HOMEZ, RPTOR, ATF3, DENND10, CCL2, TRIM8, FZD5, ERBB4, AKR1B10, IKBKB, ELAVL1, DDX17, RNF123, STAT1, TIMP2, FOXP2, ZNF763, TNFSF11, PCDH9, H3-3A, CDC40, PHC2, JUN, TRIM14, KRAS, ABCG2, POU5F1, MEIS1, TRAF6, SOX9, DDX3X, ARL15, ELOVL6, IGF1R, ATXN1, NLK, PAK5, RUNX3, GABARAPL1, MITF, APP, MAP1LC3B, SOX6, HDAC11, MTMR14, RACGAP1, CDKN1B, FBXW7, DVL3, ESR1, RAB13, USP47, DTL, MSMO1, CEP19, PTPRJ, TGFBR2, RUNX2, ERCC4, CEP83, MMP9, FOXO3, GATA6, ALPL, TAC1, TRPM3, PHLPP2, ADAM12, PIK3CG, CD22, BRAF, PSMD10, TNFRSF11A, VCAN, MECP2, CSNK2A1, PTEN, SOX17, NOB1, TNFSF13, CHEK1, CSNK1A1, FLI1, GOLT1B, TAB3, TUSC2, MTNAP1, DLL4, AGO1, ELN, TRIM33, OIP5, INPP5D, SERINC5, GCFC2, FXN, CAB39, SOCS6, NIPSNAP1, ATG5, MSH2, TIMP1, IL13RA1, LDLRAP1, ARPC3, RBL1, CDC7, PPM1F, MAPK8IP1, ARHGEF19, ZNF28, NSD3, ITGB1, WWP1, PNP, ACTG1, IGF1, ABHD17C, AMFR, EDEM1, FOXA1, VEGFA, N4BP1, KBTBD2, NANOG, KIT, AP1S2, RAB11FIP2, TTF1, RALA, YWHAZ, H2AX, CDH1, ATG12, PIN1, ZIC3, SPP1, EGR1, DOHH, TGFBR1, GCM1, SGMS2, TSHZ3, UBTD2, FAM135A, IL6, MEF2D, ZNF608, NR1H3, FUT2, IKBKE, IGFBP2, BCL6, PDIA3, RHOB, TPM3, MT-CYB, SIRT1, ANG, CAT, CHUK, FRZB, SOST, HMGA2, GLI1, HSD17B1, VPS4B, APH1A, HPGD, ROCK1, E2F3, SWAP70, E2F2, PRRX1, GPC1, TGFB1, EGFR, CCDC82, PSIP1, BRPF3, GCSAM, EFNB2, BCL2, MYO6, FZD7, HIF1A, IRAK1, RAB40B, TRADD, S1PR1, PDE4B, SDCBP, BCL2L2, TBR1, PHLPP1, TF, ARL6IP5, ATM, HIVEP2, FGF21, ACTR2, EIF4E, PKNOX1, DHFR, KPNA4, ROBO2, TPRG1, PPP3CA, MCM10, JAK1, TSPAN6, SND1, PMEPA1, ZEB1, PDGFRB, GSTP1, ABCB1, YAP1, SLC5A5, FOXO1, RASSF6, NCSTN, FZD1, SOCS7, RHEB, ING5, MAT2B, SLC2A4, RCBTB1, EZH2, RREB1, BMI1, MBNL1, CLINT1, PTP4A1, MAP3K9, GSK3B, CD47, MMP14, TUSC3, SERINC3, ALPG, NR2C2, HNF4A, HK2, TCL1A, KCNQ1, UBQLN1, ABCA1, TBC1D9, GRB2, KLF6, PTP4A2, MLH1, PTTG1, EPAS1, PKN2, CD4, RHOC, PURA, NFIA, COXFA4, PXN, AP1G1, ARPC5, IL17RB, MXD1, ARFIP1, CACNA1C, MDM2, TLE4, MAP2K4, AKT1, CHD9, TRIM32, VSNL1, PTPN11, BMPR1A, MAPK13, SPI1, IRF4, PIGF, TGFBRAP1, MEST, COL1A1, SMARCA4, TFAM, ATP2A2, HMGB2, RHOA, SMARCA5, CSF1, VPS51, PPM1D, CEP41, TERF1, MAPK1, PPM1B, SH3PXD2A, THRB, RTKN, RECK, PTGER2, SMAD2, MCM8, TP53, SLC35F2, NTRK2, TIMP3, ADD3, SIX2, MYCN, CSF1R, VPS18, CDC42, MTDH, PLS1, UBA2, BGLAP, PPARG, ITCH, CLDN1, LRIF1, MAP2K7, SAMHD1, CDKN1A, MMP16, CBR4, NFATC2IP, M6PR, MARCKS, MYO10, WDR4, KCNH2, ATF4, CCND2, TGFA, FASLG, CERS2, MCL1, PRKN, NDRG2, APC, ZNF254, HUWE1, ANGPT2, CXCR6, PRAP1, AKAP12, INTS6, GRIA2, FAM177A1, SECISBP2, WBP1L, RARB, CDK6, NOS3, TMEM64, RASSF1, BCL2L11, PRMT5, TNFRSF10A, KLF4, JADE1, AGTR1, ZNF652, CDX2, REV3L, CYP2U1, HAL, TBC1D8B, MAP3K7, MYO5A, KREMEN1, SIVA1, CCND1, FOXC1, RAD51, SOX2, SET, PRDM16, ITGA5, TAGLN2, LMNB2, FYN, NEDD9, CYP2B6, BCL2L1, CASP7, BBC3, AGO4, WNT5A, FYRD1, ZBTB2, FAM199X, CCKBR, ZNF350, MASTL, ALOX5, PIK3CA, RGS16, WNT1, ICAM1, ERCC3, BDNF, CEBPB, HOXA10, TBCA, RBL2, DSC2, MFN2, SPTLC1, SRSF1, ITGAV, NR3C2, CCNE1, CASP9, BACE1, NPEPL1, CEBPA, TMED7, GJA1, COL5A1, SOX7, RGS5, NOTCH1, CREB5, PRKCD, TACSTD2, PAK2, GATM, HMX1, SOX4, SNAI1, RELA, KRCC1, MRPS27, IFNGR1, DNMT1, SERP1, WWC1, KLF5, IFNG, SLC33A1, EIF2S1, NUDT1, TRAPPC2B, PPARA, SFRP1, FABP4, SPRY4, VHL, DHX40, PAX6, ACTB, ARFGEF1, TYR, MEOX2, GPR78, ADAM17, SEL1L, SMAD7, SMURF1, TSPAN14, ADRB1, CXCL8, CDK4, TIRAP, FGF7, FOS, MYLK, GOLM1, HLA-G, UCP2, SMAD3, EXOSC2, HOXA1, NIBAN1, MYC, SNAI2, MAGI2, PRPF38A, NRAS, MAPK14, DLG5, MAFB, TRAK1, CCL26, GIT1, YES1, RAB1A, IL12RB2, HDAC4, MAP3K8, PSAP, PIK3R3, PGR, CIAPIN1, MARF1, TNFRSF12A, BMPR2, MEIS2, MTFP1, MAP3K10, ATG16L1, TGIF1, CD28, TERT, CTDSPL, RAP1B, SHC1, TOMM20, BCL9, DOCK1, INPP5F, RB1, PLCE1, MSH3, ANO1, GRM3, CCNF, THBS1, HLTF, DUSP6, NTRK3, TNF, CCDC43, PICALM, NFATC1, F11R, DDX6, RBAK, NARS1, MAP3K2, HIPK2, CBX7, MAD2L1, USF2, CYP19A1, PIK3R1, ZNF83, WEE1, IFT38, P2RX5, TMPRSS3, RGS3, PDLIM5, MAT2A, PHF14, CUL5, ZBTB4, DAPK2, MAP3K5, SRGAP1, NRP2, EZR, HNRNPD, CA2, FGF8, ZNF248, INPP4B, CASZ1, MTSS1, TRA2B, EIF4A1, MSH6, CDK9, PRKAR1A, NGFR, LATS2, CBFB, AHR, MAP2K6, PALD1, PKD2, RPS6KA4, HBP1, TXNIP, SPDEF, SEMA4C, HOXA9, IL10, CFTR, TMOD3, CYLD, PROX1, HOXA5, MET, MSN, NFKBIA, FHIT, CTNNB1, DNMT3B, HNF1A, PRKAB1, PAK4, PPARGC1A, KIF20B, MUC1, CASP3, ANLN, MTUS1, PBRM1, NID1, PLAG1, ATG2B, PODXL, STAT3, UBA7, MMP1, KCNQ5, TNIP1, MIS12, ANAPC16, PRDX3, NCOR2, STK11, LIN7C, ANXA2, DICER1, PEBP4, ARHGDIA, FADD, NKX3-1, TM6SF1, PPIB, SSX2IP, PAX8, SOCS1, UQCRFS1, SNX30, CAMK1D, P2RX7, SENP1, PKIA, MAP3K14, FANCA, ABRACL, XIAP, CYBB, MYD88, MMP3, KAT2B, MYRF, RBPMS, E2F5, IFITM1, TCF12, FTL, MARK2, PALS1, IL11, ERCC8, ANKRD13A, RAB14, MYOCD, VPS35L, VKORC1, SETD2, MAPK9, CARD11, BIK, BAX, AXIN2, RRAS2, MMP2, TAB2, IL18, SMARCC1, CCND3, RAB5A, HSP90AA1, ITGB3, GNAI1, ITGA9, CD1C, EOMES, HMGB1, PIM1, UPF2, LASP1, CRIM1, TCEAL1, PIK3R2, CDH2, NOVA1, MRPL18, CDKN1C, HDAC1, WIF1, SAP30L, BECN1, ERBB2, AFTPH, MMP12, MORC3, FGFR1, CXCR4, LDOC1, SCN5A, JAG1, MPL, EIF5A2, TP63, MAX, CKAP5, ATP1B1, CD44, TLR2, SLC2A1, XBP1, BIRC2, TGFB2, CPEB4, APAF1, INSR, PDCD10, SMAD5, SRC, PTK2B, CCNE2, G3BP2, MAP3K12, ERG, STAT6, GMFB, SP1, JARID2, SKI, MCM2, DET1, MYB, SOCS3, IL1RAPL1, TP53INP1, NAIP, CTNND1, CXCL12, MX1, RAB22A, GPD1L, ACVR2B, PRDM1, MATR3, ALDH3A1, DDC, NOTCH2, ALCAM, ZNF561, WNK1, TRIP13, MBNL2, TUG1, ITGB8, PDGFRA, CPEB1, GPM6B, CAV1, ID1, SPTBN1, ARMC2, PIK3C2B, CASP8, TCF4, CREB1, LNX2, ZNRF3, KDR, FGF2, CD274, SERPINE1, MBNL3, FOXF2, ILK, MEF2A, IFNB1, ARF6, SP7, RPA1, ETS1, TLR7, CTHRC1, MTFR1, TBC1D14, C3orf18, CCN1, DNMT3A, SMAD4, FOXM1, EPHA4, HDAC2, ADAM19, SHANK2, AKT3, CDC14A, PIK3C2A, RAB11FIP1, SUZ12, TLR4, E2F6, SEPTIN10, CARD10, NOD2, DCUN1D2, ITPR1, HRAS, ZNF493, TNFSF10, RAC1, MIXL1, NR4A2, C11orf65, CDC25A, TNFAIP3, ARID2, PLAU, HCN4, EDN1, SMO, OLR1, E2F1, BNIP3, SLAIN1, MYO1D, UHRF1, BTRC, SMARCB1, FOXP1, IRS2, DFFA, EGFL7, MTMR3, FAM3C, KLHL5, PTPN22, DTD1, MTHFR, ADCY9, RNF2, SELE, MAT1A, LYPLA2, SMAD1, DAB2, DPYSL2

Column: Table_1.xlsx-S18_C19MC_C14MC_target_genes-Unnamed_1
Caption: with DESeq2 (ver. 1.22.2) package for R with default settings (Love et al., 2014; **Supplementary Table 1**)  Click here for additional data file
Genes (65): PPA1, WNT5A, STAT3, HSD17B1, TNIP1, PPARA, DENND2D, ELAVL1, RB1, VEGFA, PTEN, MKI67, CDK2, ABCG2, TCEAL1, ZNF395, APP, YES1, PPIG, WEE1, ESD, TEAD4, XRCC5, ATF4, MCL1, TGFBR2, GCM1, DAPK2, PTK2B, FZD5, TTK, ERCC8, HIF1A, CDKN1A, PIK3C2A, EPHA2, ARRB1, TP53, GPC3, MMP1, SIRT1, HES1, RAP1B, CD44, HDAC1, EIF4G1, CCND1, MAP3K2, PTGR1, E2F1, MMP2, TIMP1, AKT3, TIMP2, IRF2, MTOR, PFKP, SMAD7, SULF1, SETD2, JAG1, CCL2, PPIB, CYP19A1, DICER1

Column: Table_1.xlsx-S18_C19MC_C14MC_target_genes-Unnamed_3
Caption: with DESeq2 (ver. 1.22.2) package for R with default settings (Love et al., 2014; **Supplementary Table 1**)  Click here for additional data file
Genes (215): FABP4, PUM2, MTDH, SOD1, YBX1, SMAD3, RECK, VEGFA, PAK1, GAB1, BCL2L11, SPRED2, AGTR1, CXCR4, BECN1, SDC1, CTNND1, BRD4, MAPK1, NOTCH3, NFIA, ARHGAP5, PROS1, BCL6, SFRP1, CTNNB1, RAP2A, TBC1D9, SPRY4, MCC, CDK2, FRAT1, ITPR1, SUZ12, HES1, TGFBR2, KRAS, MDM2, MTA3, CREB1, ERBB2, ZEB1, TLR7, GBP2, HEY1, FBXO11, MEIS1, FOXJ3, SOX4, PTK2, BMAL1, ID1, STAG2, PTEN, HIF1A, DNMT3B, GCLM, ERCC2, PRDM1, THBS1, JAG1, BAG5, ZEB2, SNAI1, FOXO1, TYMS, RDX, HIF3A, FLOT1, CASP8, TWIST1, ATP7A, FOXC1, PBRM1, STAT3, HNRNPA3, FZD7, NF1, E2F3, ANO1, FZD4, CDKN1A, GOLM1, KREMEN1, GRB2, EPSTI1, SYNCRIP, DKK1, E2F5, ATG5, ATF3, MYC, MXD1, ITGB1, AMFR, SPP1, FOXM1, SLC16A1, E2F1, SKI, DPYD, CD274, RSU1, CNR1, GOLPH3, NES, MXI1, IGF1R, SLC40A1, SRSF11, FBXW7, CCNB1, MTOR, HDAC4, ABCB1, TLR3, VIM, CDH1, PBX3, ANGPTL4, ZNF513, TTK, FUT4, SPARC, AKT1, ATG4C, CDK4, BCAR1, MAP2K7, PTP4A3, MET, SOD2, CSNK2A1, NFKBIA, HSPA5, NFYB, MAPK4, ABCC1, PKM, TFPI, PPM1A, WNT5A, MAP2K1, TGIF2, NOS3, SNX19, PRPS1, ELF2, TP53, STC2, RAP1A, TIMP1, ADAM10, NOTCH1, SERPINB9, TIAM1, STAT5B, PAK2, DNMT3A, TLR2, WEE1, ABCE1, BCL2, BLVRB, CCND2, CCL2, BRD7, CDK6, SEPTIN7, PRRX1, XRCC3, MGMT, DICER1, PHF10, USP13, MZF1, AZIN1, PIK3R1, RAB27A, PDIA3, MECP2, RUNX2, JAG2, ZWINT, SMAD2, RAB10, GCLC, ABCG2, BAG1, RASAL2, KDM1A, TGFBR1, CPT1A, RCOR1, XBP1, MTA1, AGO2, RHOC, TCEAL1, BMPR1A, SPAG5, ROCK1, SIRT1, ADAR, RGMA, GJA1, BIRC5, DNMT1, RAD23B, BMI1, NLK, MCAM, ZDHHC9, MAP3K8, TFAM

Column: Table_1.xlsx-S19_C19MC_C14MC_tau-Table_S19_Correlation_of_the_expression_of_microRNAs_belonging_to_C19MC_or_C14MC_miRNA_clusters_and_their_predicted_target_genes_across_gestation; Table_1.xlsx-S19_C19MC_C14MC_tau-Unnamed_1
Caption: with DESeq2 (ver. 1.22.2) package for R with default settings (Love et al., 2014; **Supplementary Table 1**)  Click here for additional data file
Genes (63): MAP3K2, ARRB1, MKI67, ELAVL1, E2F1, TGFBR2, EIF4G1, ATF4, CYP19A1, CDK2, MCL1, TNIP1, GPC3, CD44, TCEAL1, WEE1, SMAD7, EPHA2, JAG1, RAP1B, HSD17B1, SIRT1, STAT3, ZNF395, TIMP2, CDKN1A, AKT3, HIF1A, PTK2B, ESD, TP53, FZD5, CCL2, XRCC5, MMP2, WNT5A, TEAD4, PFKP, MTOR, SETD2, CCND1, PTGR1, HES1, TTK, PPARA, PIK3C2A, GCM1, TIMP1, PPA1, PPIG, ERCC8, APP, ABCG2, IRF2, YES1, SULF1, PTEN, VEGFA, RB1, DICER1, HDAC1, DENND2D, PPIB

Column: Table_1.xlsx-S19_C19MC_C14MC_tau-Unnamed_133
Caption: with DESeq2 (ver. 1.22.2) package for R with default settings (Love et al., 2014; **Supplementary Table 1**)  Click here for additional data file
Genes (214): CDKN1A, BAG1, RUNX2, CDK6, SMAD2, CDH1, ZWINT, AZIN1, DNMT3A, BLVRB, SKI, ADAR, PAK2, AKT1, SMAD3, XRCC3, BMI1, SUZ12, KDM1A, SFRP1, PTP4A3, JAG1, ZDHHC9, PTEN, E2F3, NLK, SYNCRIP, E2F5, TWIST1, ABCB1, MTOR, FOXC1, MZF1, GOLM1, BAG5, THBS1, GAB1, NFYB, DNMT3B, MAP2K7, TLR2, TGIF2, BIRC5, RASAL2, MAP3K8, ZNF513, ZEB2, STAT3, MTA3, TBC1D9, USP13, CCL2, CREB1, GCLC, MXI1, CD274, MAPK1, SPRY4, TTK, TGFBR2, SPRED2, SIRT1, TGFBR1, PIK3R1, CTNND1, PUM2, KREMEN1, KMT5A, SRSF11, ABCG2, ABCC1, RAB27A, CASP8, ITGB1, AGTR1, SPAG5, RDX, MTA1, RHOC, HIF1A, TLR3, GCLM, AGO2, FRAT1, CCNB1, BMAL1, PKM, TFAM, FZD7, RCOR1, HSPA5, HNRNPA3, SOD1, RGMA, VEGFA, DKK1, NOTCH1, CXCR4, HIF3A, DNMT1, FLOT1, MGMT, MAP2K1, NOS3, XBP1, MYC, DPYD, STAT5B, YBX1, MEIS1, RAB10, GBP2, CDK4, SDC1, RSU1, GOLPH3, NF1, ID1, TIMP1, RAP2A, PRDM1, VIM, CNR1, MCC, JAG2, ERBB2, SPP1, SPARC, STC2, NES, FOXM1, ANO1, DICER1, TFPI, E2F1, RAP1A, FOXO1, CPT1A, NFIA, NFKBIA, MXD1, CSNK2A1, ZEB1, FBXO11, RAD23B, GJA1, SNX19, STAG2, HEY1, MECP2, PRRX1, BECN1, PTK2, SERPINB9, ATG4C, ATP7A, ARHGAP5, ABCE1, ATF3, SNAI1, MAPK4, ERCC2, FUT4, SOX4, FABP4, MDM2, WNT5A, MCAM, FBXW7, TLR7, SLC40A1, ROCK1, CTNNB1, BCL2, ATG5, SLC16A1, PBX3, PHF10, PPM1A, BCL2L11, BRD7, PRPS1, AMFR, HES1, KRAS, TCEAL1, ANGPTL4, RECK, MET, PAK1, BCAR1, TP53, EPSTI1, GRB2, CDK2, PBRM1, TYMS, FZD4, ADAM10, IGF1R, BMPR1A, WEE1, BCL6, PDIA3, BRD4, PROS1, HDAC4, NOTCH3, CCND2, TIAM1, FOXJ3, MTDH, ITPR1, ELF2

Column: Table_1.xlsx-S19_C19MC_C14MC_tau-Unnamed_134
Caption: with DESeq2 (ver. 1.22.2) package for R with default settings (Love et al., 2014; **Supplementary Table 1**)  Click here for additional data file
Genes (215): STAT5B, PDIA3, MAP3K8, PTP4A3, HNRNPA3, PKM, MTOR, TTK, XRCC3, FBXW7, FBXO11, PPM1A, SOD1, PROS1, PRRX1, PRPS1, NES, TIAM1, EPSTI1, BLVRB, RAB10, SKI, PTK2, TBC1D9, HIF3A, SMAD2, AGO2, CPT1A, MTA3, SMAD3, KRAS, BECN1, SNAI1, SIRT1, RASAL2, ZEB1, CD274, PTEN, HEY1, BCL2, AKT1, TGIF2, GAB1, SFRP1, ANGPTL4, CDK6, NF1, SLC40A1, FOXO1, STAT3, CDH1, PAK1, SPARC, SPAG5, JAG1, RECK, SOX4, KDM1A, TFAM, BRD7, ROCK1, CDKN1A, MXI1, BIRC5, SLC16A1, MEIS1, MAPK1, ANO1, BMAL1, PUM2, ZWINT, ADAR, GRB2, HIF1A, TLR2, NOTCH1, MCC, E2F1, GOLM1, RAD23B, CSNK2A1, NOTCH3, CCL2, FOXJ3, WEE1, CDK2, ABCE1, SERPINB9, BCAR1, HDAC4, TFPI, CCND2, RDX, DNMT3A, BRD4, XBP1, MZF1, BMI1, RUNX2, FABP4, DNMT1, IGF1R, ABCG2, FOXC1, CNR1, PIK3R1, RGMA, ATP7A, GOLPH3, ERCC2, USP13, AZIN1, CTNND1, ATF3, FZD7, PAK2, TGFBR1, DNMT3B, GJA1, SOD2, SPRY4, PBRM1, GCLM, SPP1, ITGB1, SPRED2, E2F5, HSPA5, ERBB2, CTNNB1, MECP2, TLR7, ATG5, KMT5A, TWIST1, ABCC1, TLR3, E2F3, RAP2A, SYNCRIP, ZDHHC9, FLOT1, YBX1, SUZ12, MET, ZNF513, ARHGAP5, FZD4, CXCR4, MCAM, ID1, MXD1, RCOR1, MTDH, RAP1A, KREMEN1, ADAM10, MYC, MGMT, SNX19, BCL2L11, DKK1, BCL6, TGFBR2, ATG4C, NFYB, BMPR1A, TYMS, CCNB1, CDK4, PRDM1, SDC1, MDM2, MAP2K1, PBX3, BAG1, NFIA, THBS1, RSU1, AMFR, TIMP1, STC2, CREB1, SRSF11, MAP2K7, DPYD, FUT4, PHF10, AGTR1, MTA1, ITPR1, TP53, NFKBIA, DICER1, MAPK4, RAB27A, CASP8, JAG2, VEGFA, ZEB2, GBP2, ELF2, WNT5A, GCLC, HES1, NOS3, TCEAL1, RHOC, ABCB1, FOXM1, BAG5, FRAT1, STAG2, NLK, VIM

Column: Table_1.xlsx-S27_Expression_correlation-Table_S27_Genes_showing_expressional_correlation_with_microRNAs_identified_as_differentially_expressed_in_term_preeclampsia
Caption: with DESeq2 (ver. 1.22.2) package for R with default settings (Love et al., 2014; **Supplementary Table 1**)  Click here for additional data file
Genes (257): LURAP1, GABARAPL1, XKRX, CLPTM1, BTG2, ARHGAP42, SLC8B1, DDX28, SPINT1, LMO2, P2RY6, FBLN1, TP53I13, PGAP6, ANXA6, TRIM62, ZNF185, SNX19, SPON1, FURIN, CDK5R1, TMBIM1, RFLNB, TYRO3, SLC45A4, PSG1, DLX3, ARL8A, VSIR, DLX4, DPEP2NB, PTGES2, ORMDL3, PLIN3, ZFAND2B, BAG3, RNF44, CCDC3, OPTC, TRIM40, PHETA1, DYSF, ADIRF, SMPD1, CLDN16, TKFC, CACFD1, NCEH1, ACVR1, SLC66A1, NPC1, DNMT3A, SLC9A1, CPLX1, SP2, ADCY6, HS3ST3A1, KLHL3, ULK1, NAPA, MKNK2, ANKRD53, ARSA, HSD17B1, UPF1, SMAD7, ANKRD52, IQGAP2, FRZB, EGFL6, IGSF9, CSF3R, WNT2, ABTB2, AHCY, ZBTB17, ELK1, ECM1, AP3D1, PLEKHM2, SYNPO2L, CARD14, SELENON, ASIC3, ACSS1, FOXO6, HM13, MAPK8IP2, DUOX1, PISD, YRDC, SEMA6A, TKT, MAP1S, SPATA46, RALGPS1, SSH3, BGN, MEN1, PXYLP1, PREB, SLC25A25, EMID1, SHC1, FBN2, ADAMTSL4, WWC1, INPPL1, GSK3A, DOT1L, CSHL1, CNTN5, USP5, TRRAP, RAB15, ACOXL, SNX8, SGTA, TFE3, PRPF40B, PSG5, GRB7, NAPSA, CDR2L, NOA1, FMOD, CIB2, EHD1, CLDN23, NHSL3, KLC2, MATN2, DHX30, NECAB3, TLCD5, PPIP5K1, DOLK, THOP1, NAGK, LARP1, THSD4, ABCB8, TLE1, DVL3, NOS1AP, MATN3, F13A1, ZNF837, ARHGEF11, SOCS2, PYGO2, MINPP1, HSPB7, TRAPPC9, CHPF2, EPHB6, IPO13, ATG2A, TMEM266, ZNRF1, LRRC41, CLMN, ACADVL, SRCIN1, CYTH3, AMIGO3, AFF3, HSD11B2, CRACD, CXCR5, EML2, PPP1R3F, ATG4D, TTC39A, LAMB2, KLLN, SH3TC2, GH1, PLAC1, DENND2B, DLGAP4, DACT2, HDHD3, AP2A1, CYTH2, ANKDD1A, KIAA0040, SEMA3F, TRPV6, UBALD2, CACNA1D, PANK4, TACC2, HNRNPA0, ZNF76, C1orf226, GDPD5, NR2F6, SPIRE2, NMNAT2, RARG, DPEP2, SCYL1, HYOU1, SMARCD1, ABCD1, TRAK1, HSD3B2, PKNOX2, TMEM139, MAPKBP1, ZFYVE27, RIMS3, ALDH4A1, PSD4, CALCOCO1, LRATD2, SLC12A4, GABRE, SLC26A11, ANGPTL2, ANXA11, KCTD17, TRIM45, USP27X, CHRM2, SYMPK, PLK3, SLC19A3, GOT1, C1QTNF1, EVA1B, KEAP1, ADAMTS12, COL14A1, ARL4C, ZNF697, PTPN21, NATD1, SMOC1, PRDM11, TRAPPC14, BRPF3, LGMN, FAM3A, MEF2D, GPR156, DYNLT4, KCNC4, ZNF554, BCR, UBALD1, TEX22, CISH, CLDN1, POMGNT1, STK40

Column: Table_1.xlsx-S27_Expression_correlation-Unnamed_1
Caption: with DESeq2 (ver. 1.22.2) package for R with default settings (Love et al., 2014; **Supplementary Table 1**)  Click here for additional data file
Genes (258): SMPD1, TLE1, PKNOX2, CACFD1, ANGPTL2, SNX8, NPC1, ARL4C, CARD14, ADCY6, GRB7, MATN2, CRACD, SRCIN1, HSD3B2, FURIN, TEX22, RAB15, CYTH3, MKNK2, PTPN21, KLLN, UBALD2, KLHL3, F13A1, HSPB7, KCNC4, CPLX1, DYNLT4, SELENON, NHSL3, PTGES2, SLC45A4, TMEM139, AP2A1, CHPF2, ASIC3, DACT2, SYMPK, WNT2, ADAMTSL4, ECM1, SPATA46, AP3D1, IQGAP2, SH3TC2, SLC26A11, TRAPPC14, SCYL1, SEMA3F, TTC39A, DENND2B, ATG4D, ADIRF, SP2, USP27X, CLMN, FRZB, GABRE, IGSF9, ZNF554, TRIM45, SOCS2, SHC1, SGTA, CISH, AFF3, BGN, SPIRE2, PYGO2, LURAP1, ANXA6, MEF2D, HSD17B1, THOP1, TP53I13, GOT1, SPON1, LGMN, CLDN23, NOS1AP, ADAMTS12, TLCD5, KIAA0040, CDR2L, COL14A1, EMID1, PLIN3, SMARCD1, ARHGAP42, ORMDL3, ACOXL, TRIM62, CLDN16, ANKRD52, UBALD1, ZNRF1, EHD1, NOA1, SYNPO2L, SLC8B1, SNX19, ACVR1, FAM3A, CCDC3, GABARAPL1, HNRNPA0, FMOD, DDX28, HSD11B2, PRDM11, MAPK8IP2, DPEP2, YRDC, DYSF, MATN3, TRAK1, BTG2, ZNF697, BRPF3, SLC9A1, NCEH1, LARP1, ARL8A, RNF44, MAP1S, VSIR, PLK3, ZBTB17, DPEP2NB, PPIP5K1, IPO13, CLPTM1, MEN1, SLC66A1, NMNAT2, PANK4, CACNA1D, DLX3, TRRAP, RFLNB, ANXA11, KCTD17, PLEKHM2, ACTL10, ULK1, POMGNT1, PLAC1, PSG1, DVL3, SMOC1, SLC12A4, TFE3, ZFYVE27, PPP1R3F, NAPA, ACADVL, HM13, NECAB3, LAMB2, CNTN5, ZNF185, TKT, CSHL1, PXYLP1, FBN2, DOLK, ABTB2, NR2F6, NATD1, EGFL6, HDHD3, CDK5R1, PREB, CXCR5, GPR156, FOXO6, C1orf226, PHETA1, SMAD7, LRATD2, SPINT1, STK40, C1QTNF1, TYRO3, OPTC, PISD, FBLN1, CYTH2, PRPF40B, EML2, RALGPS1, GH1, CIB2, TRPV6, TACC2, ABCB8, DHX30, NAGK, SLC19A3, GSK3A, P2RY6, GDPD5, ZNF837, PSG5, PGAP6, TRAPPC9, TRIM40, DNMT3A, PSD4, BCR, MAPKBP1, RIMS3, KLC2, XKRX, EPHB6, TKFC, AMIGO3, HYOU1, DUOX1, TMBIM1, AHCY, DOT1L, NAPSA, ABCD1, DLGAP4, ARHGEF11, ZNF76, USP5, ALDH4A1, ACSS1, EVA1B, WWC1, SLC25A25, SEMA6A, BAG3, LMO2, UPF1, ATG2A, KEAP1, ELK1, TMEM266, THSD4, ZFAND2B, SSH3, MINPP1, ANKDD1A, CSF3R, DLX4, ANKRD53, HS3ST3A1, CLDN1, ARSA, INPPL1, CALCOCO1, LRRC41, CHRM2, RARG

Column: Table_1.xlsx-S27_Expression_correlation-Unnamed_3; Table_1.xlsx-S27_Expression_correlation-Unnamed_4
Caption: with DESeq2 (ver. 1.22.2) package for R with default settings (Love et al., 2014; **Supplementary Table 1**)  Click here for additional data file
Genes (50): IL15, DNAH11, DIO2, NOG, FLT1, FSTL3, KYAT1, HK2, TNFAIP2, OR5P3, RASEF, CYP2J2, PLEKHA5, LEP, ABCA12, FLNB, MACC1, BIN2, PLAC8, RPS27L, PATJ, C12orf75, CP, RNF223, ARNT2, GSAP, MALRD1, NRIP1, NTRK2, ARRDC3, PDCD1LG2, KRT19, ZNF714, ASCL2, FN1, HILPDA, TMEM45A, PDK1, EGLN3, BHLHE40, HTRA4, HLA-G, TRIM71, ZNF860, NEK11, ARHGEF4, CNR1, SLC16A1, SLC35A3, SIGLEC6

Column: Table_1.xlsx-S27_Expression_correlation-Unnamed_6
Caption: with DESeq2 (ver. 1.22.2) package for R with default settings (Love et al., 2014; **Supplementary Table 1**)  Click here for additional data file
Genes (212): HELLS, ABHD6, SELL, AGAP6, ZSCAN2, KIF4A, EEF1G, SLC29A2, SCLT1, NPM1, PPA1, SELENOW, CCNYL1, H2AZ1, PAK1IP1, SPAG1, ACOT9, PHTF1, ARHGAP10, ZNF197, RUFY3, NANS, CCNE1, TMEM120B, ZNF443, RBM38, ANLN, GMDS, RACGAP1, MELK, PUS7, YBX1, KIF23, MMP19, TMTC4, TUBB6, ALDH7A1, USP18, VANGL1, SREBF2, CAV2, GPX8, PDE4D, MAP2K1, MVD, CSRP2, SLC9B2, ATAD2, ZNF101, REX1BD, SPC24, SLAIN1, CDC45, HSD17B7, EXT1, AFG2A, VLDLR, RABEPK, UBE2S, DZIP1, PPIA, PTPRM, RPS9, AGTPBP1, TOP1MT, RPL7A, SLC2A9, FANCD2, CHRNB1, DENND4A, ST6GALNAC4, RPLP0, ZNF69, KNL1, HSBP1L1, SPATS2, KIF11, RHOQ, SHQ1, SHFL, RPS10, ENPEP, ZNF90, CDCA2, E2F3, BUB1B, RPL14, SLC35E3, ZC3HAV1L, ATIC, CENPX, CDC6, DNA2, SLC2A3, PARP8, NDUFAF7, SLC2A13, CADPS2, TUBA1C, NME1, NCAPG, PRDX5, LTV1, AURKA, CWF19L1, DBF4, TICRR, MIMS2, MRTO4, METTL8, POLQ, ARHGEF39, ASPM, CTNNAL1, RPL23A, GSTO1, SSPN, PDLIM3, LXN, MRPL12, ZBTB25, TFB1M, TUBE1, CCNA2, ACAD11, CISD1, CHST7, FPGS, MPHOSPH6, CDK1, COL4A5, RPL9, PSTPIP2, DPCD, CYCS, WDR76, BRCA1, RUVBL2, FOXI3, RPL13A, DDAH1, TRIP4, CCNB1, CDC25A, POLH, SELENOK, MATCAP2, CYRIB, RPL13, CENPI, LMNB1, CENPK, MTHFD1, TDP1, MCM10, DFFB, ZNF724, MTHFD2, PEBP1, DBI, MYCN, SGK3, B3GALNT2, L2HGDH, CHAF1B, DNASE2, PPAN-P2RY11, PPAN, RPS26, NLRC3, DTL, L1TD1, ORC1, KLHL25, NDC1, ATP8B1, CD24, ATP5MK, GTF2H3, E2F2, EEF1E1, SNAPC1, CHD1L, PIM2, TUBD1, DEGS1, H2BC15, ENC1, SIRPB1, NFKB1, LY6E, OAT, ENO1, ACAT1, CEP83, TMSB10, FKBP14, PAICS, CAB39L, NMT2, HSPD1, RPL7, PI4K2B, SLC12A9, ESCO2, CHEK2, ACKR4, RPS10-NUDT3, LDLR, UTP20, SETDB2, FADS1

Column: Table_1.xlsx-S27_Expression_correlation-Unnamed_7
Caption: with DESeq2 (ver. 1.22.2) package for R with default settings (Love et al., 2014; **Supplementary Table 1**)  Click here for additional data file
Genes (212): REX1BD, DTL, CEP83, MELK, ATIC, ST6GALNAC4, E2F3, SLC35E3, DFFB, PPAN, SPC24, RPL13, CAV2, H2BC15, ZC3HAV1L, TRIP4, ZNF69, ZNF101, SPAG1, SLC12A9, SHQ1, PUS7, MRPL12, NDC1, ENPEP, L1TD1, TMEM120B, CCNYL1, LDLR, MAP2K1, DEGS1, SLC2A9, RPL9, LXN, ARHGAP10, GMDS, E2F2, KIF11, ACAD11, CSRP2, NPM1, ACKR4, ATP5MK, CHST7, CADPS2, PPAN-P2RY11, SLAIN1, CHEK2, RPL23A, SELENOW, FPGS, PPA1, GPX8, UTP20, LY6E, TMTC4, GSTO1, LTV1, EXT1, DBF4, FKBP14, PRDX5, BRCA1, CENPI, MTHFD1, RPS10-NUDT3, WDR76, LMNB1, CHRNB1, CDC25A, CAB39L, RUFY3, L2HGDH, B3GALNT2, POLQ, DPCD, CYCS, PARP8, OAT, CYRIB, RPS9, TMSB10, TOP1MT, TICRR, NLRC3, SLC9B2, ANLN, HELLS, ZSCAN2, DNASE2, NME1, CCNB1, MCM10, FADS1, RABEPK, TUBB6, RPL7, TDP1, RPL7A, CHD1L, PIM2, RBM38, PDE4D, PHTF1, PTPRM, CCNA2, POLH, ZNF724, MYCN, MRTO4, C8orf44-SGK3, TUBA1C, RPL14, COL4A5, PPIA, SLC2A13, SREBF2, RUVBL2, SCLT1, ZNF197, ZBTB25, NMT2, BUB1B, CHAF1B, VANGL1, DBI, FANCD2, SNAPC1, METTL8, MATCAP2, KNL1, RPL13A, MTHFD2, RACGAP1, DDAH1, CTNNAL1, ATAD2, CDC6, ACAT1, PDLIM3, CD24, RPLP0, MPHOSPH6, SELL, SSPN, TUBE1, PAICS, ORC1, NDUFAF7, CDC45, PSTPIP2, ENO1, HSBP1L1, ARHGEF39, AFG2A, KIF4A, ZNF90, DNA2, CDCA2, PEBP1, ALDH7A1, TUBD1, PAK1IP1, RPS10, H2AZ1, RPS26, ZNF443, SETDB2, MMP19, FOXI3, SHFL, MVD, AGAP6, NANS, DENND4A, HSD17B7, CDK1, SLC2A3, PI4K2B, UBE2S, HSPD1, USP18, ACOT9, CCNE1, AURKA, CISD1, YBX1, CWF19L1, TFB1M, ASPM, ABHD6, GTF2H3, CENPK, RHOQ, ESCO2, DZIP1, KLHL25, KIF23, SIRPB1, SELENOK, NFKB1, MIMS2, SLC29A2, EEF1G, AGTPBP1, VLDLR, ATP8B1, NCAPG, SPATS2, ENC1, SGK3, EEF1E1
